Paper: PMC9023529
Source: Rummagene, which extracts columns of genes from supplementary tables. Genes are given as human symbols even where the study used another organism, and not in the table's order.

Column: 41419_2022_4816_MOESM1_ESM.docx-0-Upstream_regulator
Caption: regorafenib downregulated the expression of YAP1 (Fig. 1B) and activated TAF4 (Fig. Supplementary Table **S2**)  Supplementary profile
Genes (11): PHB2 STAT1 IRF1 TAF4 ATF4 IRF5 SMAD5 STAT2 IRF3 MSC IRF7
